Paper: PMC10921461
Source: Rummagene, which extracts columns of genes from supplementary tables. Genes are given as human symbols even where the study used another organism, and not in the table's order.

Column: jo3c02016_si_001.pdf-0-Unnamed_3
Genes (6): C7, C3, C5, C6, C4A, C2
